Gene lists read by software from the paper's tables and supplementary files (Rummagene). Names were converted to human gene symbols, whatever the organism studied; row order is not kept.

Genes (9): C3, MBL2, C2, CFD, MASP2, C5, C8G, C4B, C1S
Column: 13148_2020_827_MOESM1_ESM.docx-0-Genes
Caption: As shown in Fig. 5a and Supplementary Figure **S1**  Additional file 1: Table S1. Primer pairs for real-time PCR. Table S2. Primer pairs for ChIP-QPCR. Figure S1. The CHD4/NuRD complex regulates complement gene expression. Gene Set Enrichment Analysis (GSEA) analysis was performed to identify the pathways altered in high_expression HCC samples compared to low_expression samples for subunits HDAC1, KDM1A, MTA3, RBBP4 and RBBP7 respectively. Figure S2. CHD4 knockdown efficiency was measured in Hep3B cells using western blotting analyses. β-Tubulin was used as loading control

Paper: PMC7027061
